Paper: PMC4887652
Gene lists read by software from the paper's tables and supplementary files (Rummagene). Names were converted to human gene symbols, whatever the organism studied; row order is not kept.

Column: JIR2016-8121985.nxml--Gene
Caption: significantly improved or worsened HR for survival. Several genes of interest are listed in **Table 4**  Selected genes expressed on melanoma cells which correlate with overall survival. The genes were depicted by Maxstat-package utilizing a Cox-regression analysis followed by rank statistics to determine the best cut-off value which separates patients into favorable versus unfavorable survival groups. ↑ = higher expression correlates with prolonged survival time; ↓ = higher expression correlates with decreased survival timeMICACTAG2SSX4 /// SSX4BTGFAKIR3DX1MAGEA1SSX1SMAD1HSPH1
Genes (7): CTAG2, HSPH1, MAGEA1, MICA, SMAD1, SSX1, TGFA
